Paper: PMC8921082 (part 1 of 2)
Source: Rummagene, which extracts columns of genes from supplementary tables. Genes are given as human symbols even where the study used another organism, and not in the table's order.

Column: Table4.xlsx-Supplementary_Table_4-Raw_Ratio-Gene_names
Caption: Click here for additional data file
Genes (716): AARS2, AASS, ABAT, ABCB10, ABCB6, ABCB7, ABCB8, ABCD3, ABHD10, ABHD11, ACAA1, ACAA2, ACAD10, ACAD11, ACAD8, ACAD9, ACADL, ACADS, ACADSB, ACADVL, ACAT1, ACO2, ACOT13, ACOT2, ACOT9, ACSF2, ACSF3, ACSL1, ACSS3, ADCK1, AFG1L, AFG3L2, AGPAT4, AGPAT5, AHCYL1, AIFM1, AK2, AK3, AK4, AKAP1, ALAS1, ALDH18A1, ALDH1L1, ALDH1L2, ALDH2, ALDH4A1, ALDH5A1, ALDH6A1, ALDH7A1, ALDH9A1, ALKBH1, ALKBH7, ANTKMT, APEX1, APOO, ARG2, ARMC10, ARMCX3, ATAD1, ATAD3A, ATP5F1C, ATP5F1D, ATP5IF1, ATP5ME, ATP5MF, ATP5MG, ATP5MK, ATP5PD, ATP5PF, ATP5PO, ATPAF1, ATPAF2, ATPSCKMT, AUH, BCAT2, BCKDHB, BCKDK, BCL2L1, BCL2L13, BCL2L2, BCS1L, BID, BOLA3, BPHL, C15orf61, C1QBP, C8orf82, CARS2, CAT, CBR4, CCDC127, CCDC51, CCDC90B, CDK5RAP1, CHCHD3, CHCHD4, CHCHD6, CHDH, CLPB, CLPP, CLYBL, CMC1, CMC2, COA6, COA7, COASY, COMT, COMTD1, COQ2, COQ3, COQ5, COQ6, COQ8B, COX10, COX11, COX15, COX17, COX18, COX19, COX4I1, COX5A, COX5B, COX6B1, COX6C, COX7A2, COX7A2L, COXFA4, CPOX, CPS1, CPT1A, CPT2, CRAT, CROT, CRYZ, CS, CYB5B, CYB5R3, CYC1, CYCS, D2HGDH, DAP3, DARS2, DBI, DBT, DCAKD, DCXR, DDX28, DHODH, DHRS7B, DHTKD1, DHX30, DIABLO, DLAT, DLD, DLST, DMAC1, DMAC2L, DNAJA3, DNAJC11, DNAJC19, DNAJC30, DNLZ, DNM1L, DTYMK, DUT, EARS2, ECH1, ECHDC1, ECHS1, ECSIT, EHHADH, ELAC2, EPHX2, ERAL1, ETFA, ETFB, ETFDH, ETHE1, EXD2, EXOG, FAHD1, FAHD2A, FAM162A, FAM185A, FARS2, FASN, FASTKD2, FASTKD3, FASTKD4, FASTKD5, FDPS, FDX1, FDX2, FDXR, FH, FHIT, FIS1, FLAD1, FOXRED1, FPGS, FTH1, FUNDC1, FUNDC2, FXN, GADD45GIP1, GATC, GCAT, GCDH, GCSH, GDAP1, GFM1, GFM2, GHITM, GLDC, GLOD4, GLRX5, GLS, GOT2, GPD2, GPT2, GPX1, GPX4, GRHPR, GRPEL1, GRSF1, GSTZ1, GTPBP10, GTPBP6, GUF1, HADH, HADHA, HADHB, HAGH, HARS2, HDHD3, HDHD5, HEBP1, HIBADH, HIBCH, HIGD1A, HIGD2A, HINT1, HINT2, HINT3, HMGCL, HSCB, HSD17B10, HSD17B4, HSD17B8, HSDL1, HSDL2, HSPD1, HTATIP2, HTRA2, IARS2, IBA57, IDE, IDH2, IDH3A, IDH3B, IDI1, IMMP1L, IMMP2L, IMMT, ISCA1, ISCA2, ISOC2, IVD, KARS1, KGD4, L2HGDH, LACTB, LACTB2, LARS2, LDHB, LETM1, LETM2, LETMD1, LIAS, LIG3, LIPT2, LONP1, LRPPRC, LYPLA1, LYPLAL1, LYRM2, LYRM4, LYRM7, MACROD1, MALSU1, MAOA, MARS2, MAVS, MCAT, MCCC2, MCEE, MCL1, MCU, MCUB, MCUR1, MDH2, ME2, MECR, METAP1D, METTL15, METTL17, METTL8, MFF, MFN2, MGARP, MGME1, MGST1, MGST3, MICU1, MICU2, MIGA1, MIMS1, MIMS2, MIPEP, MISO1, MIX23, MLYCD, MMAB, MMADHC, MMUT, MOCS1, MPST, MPV17, MRM3, MRPL1, MRPL10, MRPL11, MRPL13, MRPL14, MRPL15, MRPL16, MRPL17, MRPL18, MRPL19, MRPL2, MRPL20, MRPL21, MRPL22, MRPL23, MRPL24, MRPL27, MRPL28, MRPL3, MRPL30, MRPL32, MRPL33, MRPL34, MRPL35, MRPL37, MRPL38, MRPL39, MRPL4, MRPL40, MRPL41, MRPL42, MRPL43, MRPL44, MRPL45, MRPL46, MRPL47, MRPL48, MRPL49, MRPL50, MRPL51, MRPL52, MRPL53, MRPL54, MRPL55, MRPL58, MRPL9, MRPS10, MRPS11, MRPS12, MRPS14, MRPS15, MRPS16, MRPS18A, MRPS18B, MRPS18C, MRPS2, MRPS21, MRPS22, MRPS23, MRPS24, MRPS25, MRPS26, MRPS27, MRPS28, MRPS30, MRPS31, MRPS33, MRPS34, MRPS35, MRPS5, MRPS6, MRPS7, MRPS9, MRRF, MRS2, MSRB2, MTCH2, MTERF1, MTERF3, MTERF4, MTFMT, MTFR1L, MTFR2, MTHFD1L, MTHFD2, MTIF2, MTIF3, MTO1, MTPAP, MTRES1, MTRF1, MTRF1L, MTX1, MTX2, MTX3, MUL1, MYO19, NARS2, NAXE, NDUFA10, NDUFA11, NDUFA12, NDUFA13, NDUFA2, NDUFA3, NDUFA5, NDUFA6, NDUFA7, NDUFA8, NDUFA9, NDUFAB1, NDUFAF1, NDUFAF2, NDUFAF4, NDUFAF5, NDUFAF7, NDUFB1, NDUFB10, NDUFB11, NDUFB3, NDUFB4, NDUFB5, NDUFB6, NDUFB7, NDUFB8, NDUFB9, NDUFS1, NDUFS2, NDUFS4, NDUFS5, NDUFS6, NDUFS7, NDUFS8, NDUFV1, NDUFV2, NDUFV3, NFS1, NFU1, NGRN, NIPSNAP1, NIPSNAP2, NIPSNAP3A, NIT1, NLN, NLRX1, NME4, NME6, NNT, NOA1, NOCT, NSUN2, NSUN4, NT5DC2, NT5DC3, NUBPL, NUDT19, NUDT5, NUDT6, NUDT8, NUDT9, OAT, OCIAD1, OGDH, OGDHL, OMA1, OPA1, OPA3, OSGEPL1, OXA1L, OXNAD1, OXSM, PAICS, PARL, PARS2, PC, PCBD2, PCCA, PCCB, PCK2, PDE12, PDHA1, PDHB, PDHX, PDK1, PDK2, PDK3, PDP2, PDPR, PDSS1, PDSS2, PET100, PEX11B, PGAM5, PHB2, PHYH, PISD, PLD6, PLGRKT, PLPBP, PMPCA, PNKD, PNPT1, POLB, POLDIP2, POLG, POLG2, POLRMT, PPA2, PPIF, PPOX, PRDX3, PREPL, PRORP, PRXL2A, PTCD2, PTCD3, PTGES2, PTGR3, PTPMT1, PTRH1, PTRH2, PUS1, PUSL1, PXMP2, PYURF, QDPR, QRSL1, QTRT1, RAB24, RBFA, RCC1L, RDH13, RDH14, REXO2, RFK, RHOT1, RHOT2, RIDA, RMDN1, RMND1, ROMO1, RPIA, RPUSD3, RPUSD4, RSAD1, SAMM50, SARS2, SCO1, SCO2, SCP2, SDHA, SDHAF2, SDHAF3, SDHB, SDHC, SDR39U1, SERAC1, SETD9, SFXN1, SFXN2, SFXN3, SFXN4, SFXN5, SIRT3, SIRT5, SLC25A1, SLC25A10, SLC25A11, SLC25A12, SLC25A13, SLC25A14, SLC25A15, SLC25A16, SLC25A20, SLC25A21, SLC25A22, SLC25A23, SLC25A24, SLC25A25, SLC25A26, SLC25A28, SLC25A29, SLC25A3, SLC25A30, SLC25A32, SLC25A33, SLC25A35, SLC25A36, SLC25A38, SLC25A4, SLC25A40, SLC25A44, SLC25A46, SLC25A5, SLC25A51, SLC25A6, SLC30A9, SLIRP, SMDT1, SMIM20, SMIM8, SNAP29, SND1, SOD2, SPG7, SPR, SPRYD4, SPTLC2, SSBP1, STARD7, STOM, STOML2, SUCLG1, SUCLG2, SUOX, SUPV3L1, SURF1, SYNJ2BP, TACO1, TAMM41, TARS2, TDRKH, TEFM, TFAM, TFB1M, TFB2M, THEM4, THG1L, THNSL1, TIMCC, TIMM10, TIMM13, TIMM17B, TIMM22, TIMM23, TIMM29, TIMM50, TIMM8A, TIMM9, TIMMDC1, TMEM11, TMEM126A, TMEM126B, TMEM143, TMEM14C, TMEM186, TMEM65, TMEM70, TMLHE, TOMM20, TOMM34, TOMM40, TOMM40L, TOMM5, TOMM70, TOP1MT, TRAP1, TRMT10C, TRMT5, TRMT61B, TRMU, TRNT1, TRUB2, TSFM, TST, TTC19, TUFM, TXN2, TXNRD1, UQCC2, UQCC3, UQCR10, UQCRB, UQCRC1, UQCRC2, UQCRH, UQCRQ, USP30, VARS2, VDAC1, VDAC2, VDAC3, VWA8, WARS2, XPNPEP3, YARS2, YRDC

Column: Table4.xlsx-Normalised-Gene_names
Caption: Click here for additional data file
Genes (651): AARS2, AASS, ABAT, ABCB10, ABCB6, ABCB7, ABCB8, ABCD3, ABHD10, ABHD11, ACAA1, ACAA2, ACAD10, ACAD11, ACAD8, ACAD9, ACADS, ACADSB, ACADVL, ACAT1, ACO2, ACOT13, ACOT9, ACSF2, ACSF3, ACSL1, ACSS3, ADCK1, AFG3L2, AGPAT4, AGPAT5, AHCYL1, AIFM1, AK2, AK3, AK4, AKAP1, ALAS1, ALDH18A1, ALDH1L1, ALDH1L2, ALDH2, ALDH4A1, ALDH5A1, ALDH6A1, ALDH7A1, ALDH9A1, ALKBH1, ALKBH7, APEX1, APOO, ARG2, ARMC10, ARMCX3, ATAD1, ATAD3A, ATP5F1C, ATP5F1D, ATP5IF1, ATP5ME, ATP5MF, ATP5MG, ATP5MK, ATP5PD, ATP5PF, ATP5PO, ATPAF1, ATPAF2, AUH, BCAT2, BCKDHB, BCKDK, BCL2L13, BCS1L, BID, BOLA3, BPHL, C1QBP, C8orf82, CARS2, CAT, CBR4, CCDC127, CCDC51, CCDC90B, CDK5RAP1, CHCHD3, CHCHD4, CHCHD6, CHDH, CLPB, CLPP, CLYBL, CMC1, COA6, COA7, COASY, COMT, COMTD1, COQ3, COQ5, COQ6, COQ8B, COX11, COX15, COX18, COX19, COX4I1, COX5A, COX5B, COX6B1, COX6C, COX7A2, COX7A2L, COXFA4, CPOX, CPS1, CPT1A, CPT2, CRAT, CROT, CRYZ, CS, CYB5B, CYB5R3, CYC1, CYCS, D2HGDH, DAP3, DARS2, DBT, DCAKD, DCXR, DDX28, DHODH, DHRS7B, DHTKD1, DHX30, DIABLO, DLAT, DLD, DLST, DMAC1, DMAC2L, DNAJA3, DNAJC11, DNAJC19, DNAJC30, DNM1L, DTYMK, DUT, EARS2, ECH1, ECHDC1, ECHS1, ECSIT, EHHADH, ELAC2, ERAL1, ETFA, ETFB, ETFDH, ETHE1, EXD2, EXOG, FAHD1, FAHD2A, FAM162A, FARS2, FASN, FASTKD2, FASTKD3, FASTKD4, FASTKD5, FDX1, FDX2, FDXR, FH, FIS1, FLAD1, FOXRED1, FPGS, FTH1, FUNDC1, FUNDC2, FXN, GADD45GIP1, GATC, GCAT, GCDH, GCSH, GDAP1, GFM1, GFM2, GHITM, GLDC, GLOD4, GLRX5, GLS, GOT2, GPD2, GPT2, GPX1, GPX4, GRHPR, GRPEL1, GRSF1, GSTZ1, GTPBP10, GTPBP6, GUF1, HADH, HADHA, HADHB, HAGH, HARS2, HDHD3, HDHD5, HEBP1, HIBADH, HIBCH, HIGD1A, HINT1, HINT2, HINT3, HMGCL, HSCB, HSD17B10, HSD17B4, HSD17B8, HSDL1, HSDL2, HSPD1, HTATIP2, HTRA2, IARS2, IBA57, IDE, IDH2, IDH3A, IDH3B, IDI1, IMMT, ISCA1, ISCA2, ISOC2, IVD, KARS1, KGD4, L2HGDH, LACTB, LACTB2, LARS2, LDHB, LETM1, LETMD1, LIG3, LIPT2, LONP1, LRPPRC, LYPLA1, LYPLAL1, LYRM4, LYRM7, MACROD1, MALSU1, MAOA, MARS2, MAVS, MCAT, MCCC2, MCL1, MCU, MCUB, MCUR1, MDH2, ME2, MECR, METAP1D, METTL15, METTL17, MFF, MFN2, MGARP, MGME1, MGST1, MGST3, MICU1, MICU2, MIGA1, MIMS1, MIMS2, MIPEP, MISO1, MIX23, MLYCD, MMAB, MMADHC, MMUT, MOCS1, MPST, MPV17, MRM3, MRPL1, MRPL10, MRPL11, MRPL13, MRPL14, MRPL15, MRPL16, MRPL17, MRPL18, MRPL19, MRPL2, MRPL20, MRPL21, MRPL22, MRPL23, MRPL24, MRPL27, MRPL28, MRPL3, MRPL30, MRPL32, MRPL33, MRPL34, MRPL35, MRPL37, MRPL38, MRPL39, MRPL4, MRPL40, MRPL41, MRPL42, MRPL43, MRPL44, MRPL45, MRPL46, MRPL47, MRPL48, MRPL49, MRPL50, MRPL51, MRPL52, MRPL53, MRPL54, MRPL55, MRPL58, MRPL9, MRPS10, MRPS11, MRPS12, MRPS14, MRPS15, MRPS16, MRPS18A, MRPS18B, MRPS2, MRPS21, MRPS22, MRPS23, MRPS24, MRPS25, MRPS26, MRPS27, MRPS28, MRPS30, MRPS31, MRPS33, MRPS34, MRPS35, MRPS5, MRPS6, MRPS7, MRPS9, MRRF, MRS2, MSRB2, MTCH2, MTERF1, MTERF3, MTERF4, MTFR1L, MTHFD1L, MTHFD2, MTIF2, MTIF3, MTO1, MTPAP, MTRES1, MTRF1L, MTX1, MTX2, MTX3, MUL1, NARS2, NAXE, NDUFA10, NDUFA11, NDUFA12, NDUFA13, NDUFA2, NDUFA3, NDUFA5, NDUFA6, NDUFA7, NDUFA8, NDUFA9, NDUFAB1, NDUFAF1, NDUFAF2, NDUFAF4, NDUFAF5, NDUFAF7, NDUFB1, NDUFB10, NDUFB11, NDUFB3, NDUFB4, NDUFB5, NDUFB6, NDUFB7, NDUFB8, NDUFB9, NDUFS1, NDUFS2, NDUFS4, NDUFS5, NDUFS6, NDUFS7, NDUFS8, NDUFV1, NDUFV2, NFS1, NFU1, NIPSNAP1, NIPSNAP2, NIPSNAP3A, NIT1, NLN, NLRX1, NME4, NME6, NNT, NOA1, NSUN2, NSUN4, NT5DC2, NT5DC3, NUBPL, NUDT19, NUDT9, OAT, OCIAD1, OGDH, OMA1, OPA1, OPA3, OSGEPL1, OXA1L, OXNAD1, OXSM, PAICS, PARL, PARS2, PC, PCCA, PCCB, PCK2, PDE12, PDHA1, PDHB, PDHX, PDK1, PDK2, PDK3, PDP2, PDPR, PDSS1, PDSS2, PET100, PEX11B, PGAM5, PHB2, PHYH, PISD, PLGRKT, PLPBP, PMPCA, PNPT1, POLDIP2, POLG, POLG2, POLRMT, PPA2, PPIF, PPOX, PRDX3, PREPL, PRORP, PRXL2A, PTCD3, PTGES2, PTGR3, PTPMT1, PTRH1, PTRH2, PUS1, PUSL1, PXMP2, QDPR, QRSL1, QTRT1, RAB24, RCC1L, RDH13, RDH14, REXO2, RHOT1, RHOT2, RIDA, RMDN1, RMND1, ROMO1, RPIA, RPUSD3, RPUSD4, SAMM50, SARS2, SCO1, SCO2, SCP2, SDHA, SDHAF2, SDHB, SDHC, SDR39U1, SERAC1, SFXN1, SFXN2, SFXN4, SFXN5, SIRT3, SLC25A1, SLC25A10, SLC25A11, SLC25A12, SLC25A13, SLC25A14, SLC25A15, SLC25A16, SLC25A20, SLC25A21, SLC25A22, SLC25A24, SLC25A25, SLC25A26, SLC25A29, SLC25A3, SLC25A30, SLC25A32, SLC25A33, SLC25A36, SLC25A38, SLC25A4, SLC25A40, SLC25A44, SLC25A46, SLC25A5, SLC25A6, SLC30A9, SLIRP, SMIM20, SMIM8, SNAP29, SND1, SOD2, SPG7, SPR, SPRYD4, SPTLC2, SSBP1, STOM, STOML2, SUCLG1, SUCLG2, SUOX, SUPV3L1, SURF1, SYNJ2BP, TACO1, TAMM41, TARS2, TDRKH, TEFM, TFAM, TFB1M, TFB2M, THEM4, THG1L, THNSL1, TIMCC, TIMM10, TIMM13, TIMM17B, TIMM22, TIMM23, TIMM29, TIMM50, TIMMDC1, TMEM11, TMEM126A, TMEM126B, TMEM14C, TMEM65, TMEM70, TMLHE, TOMM20, TOMM34, TOMM40, TOMM40L, TOMM70, TRAP1, TRMT10C, TRMT5, TRMT61B, TRMU, TRNT1, TRUB2, TSFM, TST, TTC19, TUFM, TXN2, UQCC2, UQCR10, UQCRB, UQCRC1, UQCRC2, UQCRH, UQCRQ, USP30, VARS2, VDAC1, VDAC2, VDAC3, VWA8, WARS2, XPNPEP3, YARS2, YRDC

Column: Table5.xlsx-UQCRC1-KO-Unnamed_6
Caption: Click here for additional data file
Genes (782): AARS2, AASS, ABAT, ABCB10, ABCB6, ABCB7, ABCB8, ABCD3, ABHD10, ABHD11, ACAA1, ACAA2, ACAD11, ACAD8, ACAD9, ACADL, ACADM, ACADS, ACADSB, ACADVL, ACAT1, ACLY, ACO2, ACOT13, ACOT7, ACOT9, ACP6, ACSF2, ACSF3, ACSL1, ACSS1, ACSS3, ADCK1, AFG1L, AFG3L2, AGK, AGPAT4, AGPAT5, AIFM1, AK2, AK3, AK4, AKAP1, AKR7A2, ALAS1, ALDH18A1, ALDH1B1, ALDH1L1, ALDH1L2, ALDH2, ALDH3A2, ALDH4A1, ALDH5A1, ALDH6A1, ALDH7A1, ALDH9A1, ALKBH1, ALKBH7, AMACR, APEX1, APOO, APOOL, ARG2, ARL2, ARMC10, ARMCX3, ATAD1, ATAD3A, ATAD3B, ATP5F1A, ATP5F1B, ATP5F1C, ATP5F1D, ATP5F1E, ATP5IF1, ATP5ME, ATP5MF, ATP5MG, ATP5MJ, ATP5MK, ATP5PB, ATP5PD, ATP5PF, ATP5PO, ATPAF1, ATPAF2, AUH, BAK1, BAX, BCAT2, BCKDHA, BCKDHB, BCKDK, BCL2L1, BCL2L13, BCS1L, BID, BPHL, C15orf61, C1QBP, C8orf82, CARS2, CAT, CCDC127, CCDC51, CCDC90B, CDK5RAP1, CEPT1, CHCHD2, CHCHD3, CHCHD6, CHDH, CISD1, CLPB, CLPP, CLPX, CLYBL, CMC1, CMC2, COA1, COA3, COA7, COASY, COMT, COMTD1, COQ10B, COQ3, COQ5, COQ6, COQ7, COQ8A, COQ8B, COQ9, COX11, COX15, COX17, COX18, COX19, COX20, COX4I1, COX5A, COX5B, COX6B1, COX6C, COX7A2, COXFA4, CPOX, CPS1, CPT1A, CPT2, CRAT, CRLS1, CROT, CRYZ, CS, CYB5B, CYB5R3, CYC1, CYCS, DAP3, DARS2, DBT, DCAKD, DCXR, DDX28, DECR1, DGUOK, DHODH, DHRS4, DHRS7B, DHTKD1, DHX30, DIABLO, DLAT, DLD, DLST, DMAC1, DMAC2, DMAC2L, DNAJA3, DNAJC11, DNAJC19, DNAJC30, DNM1L, DTYMK, DUT, EARS2, ECH1, ECHDC1, ECHS1, ECI1, ECI2, ECSIT, ELAC2, ERAL1, ETFA, ETFB, ETFDH, ETHE1, EXD2, EXOG, FAHD1, FAHD2A, FAM162A, FARS2, FASN, FASTKD1, FASTKD2, FASTKD4, FASTKD5, FDPS, FDXR, FECH, FH, FIS1, FKBP10, FKBP8, FLAD1, FOXRED1, FPGS, FTH1, FUNDC1, FUNDC2, GADD45GIP1, GATB, GATC, GCAT, GCDH, GDAP1, GFER, GFM1, GFM2, GHITM, GLDC, GLOD4, GLRX5, GLS, GLUD1, GOLPH3, GOT2, GPD2, GPT2, GPX1, GPX4, GRHPR, GRPEL1, GRPEL2, GRSF1, GSR, GSTK1, GSTZ1, GTPBP10, GTPBP3, GTPBP6, GUF1, GUK1, HADH, HADHA, HADHB, HAGH, HARS2, HCCS, HDHD3, HDHD5, HEBP1, HIBADH, HIBCH, HIGD1A, HINT2, HINT3, HMGCL, HSCB, HSD17B10, HSD17B4, HSDL1, HSDL2, HSPA9, HSPD1, HSPE1, HTATIP2, HTRA2, IARS2, IBA57, IDE, IDH2, IDH3A, IDH3B, IDH3G, IDI1, IMMT, ISCA1, ISCA2, ISCU, ISOC2, IVD, KARS1, KGD4, KYAT3, L2HGDH, LACTB, LACTB2, LAP3, LARS2, LDHB, LETM1, LETMD1, LIAS, LONP1, LRPPRC, LYPLA1, LYPLAL1, LYRM4, LYRM7, MACROD1, MALSU1, MAOA, MARS2, MAVS, MCAT, MCCC1, MCCC2, MCL1, MCU, MCUB, MCUR1, MDH2, ME2, MECR, METAP1D, METTL15, MFF, MFN1, MFN2, MGARP, MGME1, MGST1, MGST3, MICOS13, MICU1, MICU2, MIEF1, MIMS1, MIMS2, MIPEP, MISO1, MIX23, MLYCD, MMAB, MMADHC, MMUT, MPC1, MPC2, MPST, MPV17, MPV17L2, MRM3, MRPL1, MRPL10, MRPL11, MRPL12, MRPL13, MRPL14, MRPL15, MRPL16, MRPL17, MRPL18, MRPL19, MRPL2, MRPL20, MRPL21, MRPL22, MRPL23, MRPL24, MRPL27, MRPL28, MRPL3, MRPL32, MRPL34, MRPL35, MRPL37, MRPL38, MRPL39, MRPL4, MRPL40, MRPL41, MRPL42, MRPL43, MRPL44, MRPL46, MRPL47, MRPL48, MRPL49, MRPL50, MRPL51, MRPL53, MRPL54, MRPL55, MRPL58, MRPL9, MRPS10, MRPS11, MRPS12, MRPS14, MRPS15, MRPS16, MRPS17, MRPS18A, MRPS18B, MRPS18C, MRPS2, MRPS21, MRPS22, MRPS23, MRPS24, MRPS25, MRPS26, MRPS27, MRPS28, MRPS30, MRPS31, MRPS33, MRPS34, MRPS35, MRPS5, MRPS6, MRPS7, MRPS9, MRRF, MRS2, MSRB2, MT-ATP8, MT-CO2, MT-CO3, MT-CYB, MT-ND1, MT-ND2, MT-ND4, MT-ND5, MTCH1, MTCH2, MTERF1, MTERF3, MTERF4, MTFMT, MTFP1, MTFR1L, MTG1, MTG2, MTHFD1L, MTHFD2, MTHFS, MTIF2, MTIF3, MTO1, MTPAP, MTRES1, MTRF1L, MTX1, MTX2, MTX3, MUL1, MYO19, NADK2, NARS2, NAXE, NDUFA10, NDUFA11, NDUFA12, NDUFA13, NDUFA2, NDUFA3, NDUFA5, NDUFA6, NDUFA7, NDUFA8, NDUFA9, NDUFAB1, NDUFAF1, NDUFAF2, NDUFAF3, NDUFAF4, NDUFAF5, NDUFAF6, NDUFAF7, NDUFB1, NDUFB10, NDUFB11, NDUFB3, NDUFB4, NDUFB5, NDUFB6, NDUFB7, NDUFB8, NDUFB9, NDUFC1, NDUFC2, NDUFS1, NDUFS2, NDUFS3, NDUFS4, NDUFS5, NDUFS6, NDUFS7, NDUFS8, NDUFV1, NDUFV2, NDUFV3, NFS1, NFU1, NIF3L1, NIPSNAP1, NIPSNAP2, NIPSNAP3A, NIT1, NLN, NLRX1, NME3, NME4, NME6, NNT, NOA1, NSUN2, NSUN4, NT5DC2, NT5DC3, NUBPL, NUDT19, NUDT5, NUDT9, OAT, OCIAD1, OGDH, OGDHL, OMA1, OPA1, OPA3, OSGEPL1, OXA1L, OXCT1, OXNAD1, OXSM, PABPC1, PAICS, PAM16, PARK7, PARL, PARS2, PC, PCCA, PCCB, PCK2, PDE12, PDF, PDHA1, PDHB, PDHX, PDK1, PDK2, PDK3, PDP1, PDP2, PDPR, PDSS1, PDSS2, PET100, PEX11B, PGAM5, PGS1, PHB1, PHB2, PHYH, PISD, PITRM1, PLGRKT, PLPBP, PMPCA, PMPCB, PNKD, PNPLA8, PNPO, PNPT1, POLDIP2, POLG, POLG2, POLRMT, PPA2, PPIF, PPOX, PRDX2, PRDX3, PRDX4, PRDX5, PRDX6, PREPL, PRKACA, PRORP, PRXL2A, PTCD1, PTCD2, PTCD3, PTGES2, PTGR3, PTPMT1, PTRH2, PUS1, PUSL1, PXMP2, PYCR1, PYCR2, QDPR, QRSL1, QTRT1, RAB24, RARS2, RBFA, RCC1L, RDH13, RDH14, REXO2, RHOT1, RHOT2, RIDA, RMDN1, RMDN3, RMND1, ROMO1, RPIA, RPUSD3, RSAD1, RTN4IP1, SAMM50, SARS2, SCO1, SCO2, SCP2, SDHA, SDHAF1, SDHAF2, SDHB, SDHC, SDHD, SDR39U1, SERAC1, SFXN1, SFXN2, SFXN3, SFXN4, SFXN5, SHMT2, SIRT3, SLC25A1, SLC25A10, SLC25A11, SLC25A12, SLC25A13, SLC25A14, SLC25A15, SLC25A16, SLC25A19, SLC25A20, SLC25A21, SLC25A22, SLC25A24, SLC25A25, SLC25A26, SLC25A29, SLC25A3, SLC25A30, SLC25A32, SLC25A33, SLC25A35, SLC25A38, SLC25A4, SLC25A40, SLC25A44, SLC25A46, SLC25A5, SLC25A51, SLC25A6, SLC30A9, SLIRP, SMDT1, SMIM8, SNAP29, SND1, SOD1, SOD2, SPG7, SPR, SPRYD4, SPTLC2, SSBP1, STOM, STOML2, STX17, SUCLA2, SUCLG1, SUCLG2, SUOX, SUPV3L1, SURF1, SYNJ2BP, TACO1, TAMM41, TARS2, TDRKH, TEFM, TFAM, TFB1M, TFB2M, THEM4, THG1L, THNSL1, TIMCC, TIMM10, TIMM10B, TIMM13, TIMM17A, TIMM17B, TIMM21, TIMM22, TIMM23, TIMM29, TIMM44, TIMM50, TIMMDC1, TMEM11, TMEM126A, TMEM126B, TMEM14C, TMEM177, TMEM186, TMEM205, TMEM65, TMEM70, TMLHE, TOMM20, TOMM22, TOMM34, TOMM40, TOMM40L, TOMM5, TOMM7, TOMM70, TRAP1, TRIT1, TRMT10C, TRMT2B, TRMT5, TRMT61B, TRMU, TRNT1, TRUB2, TSFM, TSPO, TST, TTC19, TUFM, TWNK, TXNRD1, TXNRD2, UQCC1, UQCC2, UQCC3, UQCC4, UQCR10, UQCRB, UQCRC1, UQCRC2, UQCRFS1, UQCRQ, VARS2, VDAC1, VDAC2, VDAC3, VWA8, WARS2, XPNPEP3, YARS2, YBEY, YME1L1, YRDC

Column: Table1.XLSX-Supplementary_Table_1-Gene_names
Caption: Click here for additional data file
Genes (747): AARS2, AASS, ABAT, ABCB10, ABCB6, ABCB7, ABCB8, ABCD3, ABHD10, ABHD11, ACAA1, ACAA2, ACAD10, ACAD11, ACAD8, ACAD9, ACADL, ACADS, ACADSB, ACADVL, ACAT1, ACO2, ACOT13, ACOT2, ACOT7, ACOT9, ACP6, ACSF2, ACSF3, ACSL1, ACSL6, ACSS3, ADCK1, AFG1L, AFG3L2, AGPAT4, AGPAT5, AHCYL1, AIFM1, AK2, AK3, AK4, AKAP1, ALAS1, ALDH18A1, ALDH1B1, ALDH1L1, ALDH1L2, ALDH2, ALDH4A1, ALDH5A1, ALDH6A1, ALDH7A1, ALDH9A1, ALKBH1, ALKBH7, ANTKMT, APEX1, APOO, ARF5, ARG2, ARMC10, ARMCX3, ATAD1, ATAD3A, ATP5F1C, ATP5F1D, ATP5IF1, ATP5ME, ATP5MF, ATP5MG, ATP5MK, ATP5PD, ATP5PF, ATP5PO, ATPAF1, ATPAF2, ATPSCKMT, AUH, AURKAIP1, BCAT2, BCKDHB, BCKDK, BCL2L1, BCL2L13, BCL2L2, BCS1L, BID, BNIP3L, BOLA3, BPHL, C15orf61, C1QBP, C2orf69, C8orf82, CARS2, CAT, CBR4, CCDC127, CCDC51, CCDC90B, CDK5RAP1, CHCHD10, CHCHD3, CHCHD4, CHCHD6, CHDH, CLPB, CLPP, CLYBL, CMC1, CMC2, COA6, COA7, COASY, COMT, COMTD1, COQ2, COQ3, COQ5, COQ6, COQ8B, COX10, COX11, COX15, COX17, COX18, COX19, COX4I1, COX5A, COX5B, COX6B1, COX6C, COX7A2, COX7A2L, COX8A, COXFA4, CPOX, CPS1, CPT1A, CPT2, CRAT, CRLS1, CROT, CRYZ, CS, CYB5B, CYB5R3, CYC1, CYCS, D2HGDH, DAP3, DARS2, DBI, DBT, DCAKD, DCXR, DDX28, DHODH, DHRS1, DHRS7B, DHTKD1, DHX30, DIABLO, DLAT, DLD, DLST, DMAC1, DMAC2L, DNAJA3, DNAJC11, DNAJC19, DNAJC30, DNLZ, DNM1L, DTYMK, DUT, EARS2, ECH1, ECHDC1, ECHS1, ECSIT, EHHADH, ELAC2, EPHX2, ERAL1, ETFA, ETFB, ETFDH, ETHE1, EXD2, EXOG, FAHD1, FAHD2A, FAM162A, FAM185A, FARS2, FASN, FASTKD2, FASTKD3, FASTKD4, FASTKD5, FBXL4, FDPS, FDX1, FDX2, FDXR, FH, FHIT, FIS1, FLAD1, FOXRED1, FPGS, FTH1, FUNDC1, FUNDC2, FXN, GADD45GIP1, GATC, GCAT, GCDH, GCSH, GDAP1, GFM1, GFM2, GHITM, GLDC, GLOD4, GLRX2, GLRX5, GLS, GOT2, GPD2, GPT2, GPX1, GPX4, GRHPR, GRPEL1, GRSF1, GSTZ1, GTPBP10, GTPBP3, GTPBP6, GUF1, HADH, HADHA, HADHB, HAGH, HARS2, HDHD3, HDHD5, HEBP1, HIBADH, HIBCH, HIGD1A, HIGD2A, HINT1, HINT2, HINT3, HMGCL, HSCB, HSD17B10, HSD17B4, HSD17B8, HSDL1, HSDL2, HSPD1, HTATIP2, HTRA2, IARS2, IBA57, IDE, IDH2, IDH3A, IDH3B, IDI1, IMMP1L, IMMP2L, IMMT, ISCA1, ISCA2, ISOC2, IVD, KARS1, KGD4, L2HGDH, LACTB, LACTB2, LARS2, LDHB, LETM1, LETM2, LETMD1, LIAS, LIG3, LIPT1, LIPT2, LONP1, LRPPRC, LYPLA1, LYPLAL1, LYRM2, LYRM4, LYRM7, MACROD1, MALSU1, MAOA, MARS2, MAVS, MCAT, MCCC2, MCEE, MCL1, MCU, MCUB, MCUR1, MDH2, ME2, MECR, METAP1D, METTL15, METTL17, METTL8, MFF, MFN2, MGARP, MGME1, MGST1, MGST3, MICU1, MICU2, MIGA1, MIMS1, MIMS2, MIPEP, MISO1, MIX23, MLYCD, MMAA, MMAB, MMADHC, MMUT, MOCS1, MPST, MPV17, MRM3, MRPL1, MRPL10, MRPL11, MRPL13, MRPL14, MRPL15, MRPL16, MRPL17, MRPL18, MRPL19, MRPL2, MRPL20, MRPL21, MRPL22, MRPL23, MRPL24, MRPL27, MRPL28, MRPL3, MRPL30, MRPL32, MRPL33, MRPL34, MRPL35, MRPL37, MRPL38, MRPL39, MRPL4, MRPL40, MRPL41, MRPL42, MRPL43, MRPL44, MRPL45, MRPL46, MRPL47, MRPL48, MRPL49, MRPL50, MRPL51, MRPL52, MRPL53, MRPL54, MRPL55, MRPL58, MRPL9, MRPS10, MRPS11, MRPS12, MRPS14, MRPS15, MRPS16, MRPS18A, MRPS18B, MRPS18C, MRPS2, MRPS21, MRPS22, MRPS23, MRPS24, MRPS25, MRPS26, MRPS27, MRPS28, MRPS30, MRPS31, MRPS33, MRPS34, MRPS35, MRPS5, MRPS6, MRPS7, MRPS9, MRRF, MRS2, MSRB2, MTCH2, MTERF1, MTERF3, MTERF4, MTFMT, MTFR1, MTFR1L, MTFR2, MTG2, MTHFD1L, MTHFD2, MTIF2, MTIF3, MTO1, MTPAP, MTRES1, MTRF1, MTRF1L, MTRFR, MTX1, MTX2, MTX3, MUL1, MYO19, NARS2, NAXE, NDUFA10, NDUFA11, NDUFA12, NDUFA13, NDUFA2, NDUFA3, NDUFA5, NDUFA6, NDUFA7, NDUFA8, NDUFA9, NDUFAB1, NDUFAF1, NDUFAF2, NDUFAF4, NDUFAF5, NDUFAF7, NDUFB1, NDUFB10, NDUFB11, NDUFB3, NDUFB4, NDUFB5, NDUFB6, NDUFB7, NDUFB8, NDUFB9, NDUFS1, NDUFS2, NDUFS4, NDUFS5, NDUFS6, NDUFS7, NDUFS8, NDUFV1, NDUFV2, NDUFV3, NFS1, NFU1, NGRN, NIPSNAP1, NIPSNAP2, NIPSNAP3A, NIT1, NLN, NLRX1, NME4, NME6, NNT, NOA1, NOCT, NSUN2, NSUN4, NT5DC2, NT5DC3, NTHL1, NUBPL, NUDT19, NUDT5, NUDT6, NUDT8, NUDT9, OAT, OCIAD1, OGDH, OGDHL, OMA1, OPA1, OPA3, OSGEPL1, OXA1L, OXNAD1, OXSM, PAICS, PARL, PARS2, PC, PCBD2, PCCA, PCCB, PCK2, PDE12, PDHA1, PDHB, PDHX, PDK1, PDK2, PDK3, PDP2, PDPR, PDSS1, PDSS2, PET100, PEX11B, PGAM5, PHB2, PHYH, PISD, PITRM1, PLD6, PLGRKT, PLPBP, PMAIP1, PMPCA, PNKD, PNPT1, POLB, POLDIP2, POLG, POLG2, POLRMT, PPA2, PPIF, PPOX, PPTC7, PRDX3, PREPL, PRORP, PRXL2A, PTCD2, PTCD3, PTGES2, PTGR3, PTPMT1, PTRH1, PTRH2, PUS1, PUSL1, PXMP2, PYURF, QDPR, QRSL1, QTRT1, RAB24, RBFA, RCC1L, RDH13, RDH14, REXO2, RFK, RHOT1, RHOT2, RIDA, RMDN1, RMND1, ROMO1, RPIA, RPP14, RPUSD3, RPUSD4, RSAD1, SAMM50, SARS2, SCO1, SCO2, SCP2, SDHA, SDHAF2, SDHAF3, SDHB, SDHC, SDR39U1, SERAC1, SETD9, SFXN1, SFXN2, SFXN3, SFXN4, SFXN5, SIRT3, SIRT5, SLC25A1, SLC25A10, SLC25A11, SLC25A12, SLC25A13, SLC25A14, SLC25A15, SLC25A16, SLC25A20, SLC25A21, SLC25A22, SLC25A23, SLC25A24, SLC25A25, SLC25A26, SLC25A28, SLC25A29, SLC25A3, SLC25A30, SLC25A32, SLC25A33, SLC25A35, SLC25A36, SLC25A38, SLC25A39, SLC25A4, SLC25A40, SLC25A44, SLC25A46, SLC25A5, SLC25A51, SLC25A52, SLC25A6, SLC30A9, SLIRP, SMDT1, SMIM20, SMIM8, SNAP29, SND1, SOD2, SPATA20, SPG7, SPR, SPRYD4, SPTLC2, SSBP1, STARD7, STOM, STOML2, SUCLG1, SUCLG2, SUOX, SUPV3L1, SURF1, SYNJ2BP, TACO1, TAMM41, TARS2, TDRKH, TEFM, TFAM, TFB1M, TFB2M, THEM4, THG1L, THNSL1, TIMCC, TIMM10, TIMM13, TIMM17B, TIMM22, TIMM23, TIMM29, TIMM50, TIMM8A, TIMM9, TIMMDC1, TMEM11, TMEM126A, TMEM126B, TMEM143, TMEM14C, TMEM186, TMEM65, TMEM70, TMLHE, TOMM20, TOMM34, TOMM40, TOMM40L, TOMM5, TOMM70, TOP1MT, TOP3A, TRAP1, TRIT1, TRMT1, TRMT10C, TRMT5, TRMT61B, TRMU, TRNT1, TRUB2, TSFM, TST, TTC19, TUFM, TXN2, TXNRD1, UQCC2, UQCC3, UQCR10, UQCRB, UQCRC1, UQCRC2, UQCRH, UQCRQ, USP30, VARS2, VDAC1, VDAC2, VDAC3, VWA8, WARS2, XPNPEP3, YARS2, YRDC
